Gene lists read by software from the paper's tables and supplementary files (Rummagene). Names were converted to human gene symbols, whatever the organism studied; row order is not kept.

Genes (1275): PRPSAP1, BROX, HLA-DRA, MACROH2A2, TUBB4A, CMYA5, PYGB, HSP90AA1, DDX6, SACS, PPA1, SNAP25, RHOG, ACTA1, PDCD6IP, RAB1B, TACC2, EHMT2, H2AC1, DNAH2, ATP6V1E1, H4C11, CORO1B, ABCE1, EIF3L, PPFIBP1, RAB32, TUBB2B, SF3B3, PLXNA3, CDK1, VPS36, FAM174B, DRG1, CTNNA2, CEMIP2, CCNYL1, SORBS1, SLCO3A1, PSMD12, HNRNPK, RPSA, ALPL, KIAA1217, ERBB3, H4C5, AIMP1, RAB14, IPO7, POTEE, NME1-NME2, YWHAB, MDK, KRT76, H3C3, ENO2, H2BC13, CCNY, ATP8A2, IARS1, MTHFD1, MAGED2, AFDN, FAM193B, COPB2, EIF2S1, H2BC15, STRAP, BCL11A, ACTBL2, NPEPPS, AHSG, AKR1A1, EEF1A1, GLMN, H3C1, STIP1, COTL1, PSMA6, TSG101, EIF4A1, IDH3A, INPP5A, VPS51, RPS11, YWHAG, MAP4K4, KIDINS220, FYN, PLCL2, SNX33, NRAS, PCBP3, NCAM1, CDK13, ADGRL2, MFSD1, CHMP5, ABCC9, PLCB4, TUBA8, EIF3C, ME3, STX7, CTPS2, CDC42BPA, H3C6, SRI, RPL27, FMNL3, RPS14, ILK, H4C15, ARFIP1, HLA-A, COPS2, SLC6A8, NRP1, IPO8, DIP2A, H2AC21, NIBAN1, VCL, INTS3, RPL3, CRMP1, GNAT2, H1-6, RPL34, FLOT2, GDI2, MYCBP2, TNPO2, CNN1, PURA, BICC1, PRDX1, FH, HNRNPL, DLG1, PLXNA1, LAMTOR1, TSPYL4, PCLO, TUBB4B, SLC35D2, ITGA3, ACTG2, H2AC11, CPNE3, EXOC8, GNB3, RPL8, TBC1D15, CCT7, DIP2B, JPH3, RAB5C, TUBB1, ATP2B3, COPS3, EMILIN1, SRSF1, IGF2R, NANS, GFPT2, ANO6, ANXA4, CD33, TARDBP, CYRIA, RPL6, POTEF, CUL3, HSPA5, TESK1, BAIAP2L2, GLRX3, VTA1, ARHGDIA, RPS26, PIP4K2B, USP14, ACTR1A, SERPINF1, KRT28, RUVBL2, HLA-E, GNAI3, MYL6, MVP, PRDX6, ENO1, CLTA, TAF10, EEF1A2, PPFIA2, FARSB, PIP5K1A, KRT27, ARL8A, GNA12, DIAPH1, PRSS48, AP1M1, IST1, CNTFR, KRT6B, PGAM2, MCMBP, ANXA5, H2AC19, HSPH1, ALB, TUBA3E, VAT1, CLTC, AP5B1, MCM7, FBN3, ABI1, DBN1, DLG2, TUFM, AP2A2, KPNA2, AP2B1, ADAM10, KRT10, RAP1A, SLC7A1, HCK, RPS16, H4C9, KRT8, MOGS, CD86, PMM2, H2AC16, YES1, EIF5A2, NAA15, CWC25, ITGA5, RPL13A, PPAT, HSPA4L, KMT2D, CNTN1, DLAT, RDX, H4C12, ARPC4, PGK1, LLGL1, EIF5AL1, TLN2, CSE1L, SCAMP3, CYRIB, RPS4X, RHEB, EXOC7, PRPF8, CENPE, FAM186A, RYR2, EIF2S3, HYOU1, EXOC2, SLC6A9, IPO5, APRT, MINK1, PSMC4, NAALAD2, PAICS, USP9X, RPL23, YWHAH, KRT6C, GNAI1, RPL7, IDH2, NISCH, AKR1B1, AP1B1, RPS15A, GTSE1, EPB41L2, TNFAIP2, SLC3A2, RAB34, CD200, RAB4A, TPP2, CAPN5, H3-3B, YWHAZ, RPL28, ATP1A2, PRMT1, H1-4, KCNS3, SLC4A8, ANKS1B, ATAD2B, DACT1, RANGAP1, AHCY, BZW2, RAB8A, NAPA, LYN, HLA-C, GNL2, YBX2, SLC44A1, UBA1, EIF3I, RPLP0, CACNA2D2, KIF17, RAB3A, SNTB2, CEP131, WASF2, ALDH9A1, RRAGC, ANXA2, KIF5A, RARA, JMJD1C, H2AC17, GGA1, PACSIN3, LRPPRC, CCT4, TTLL12, RAB5B, TUBB3, LCK, SYNJ2, MSN, TAOK1, OSBP, SESTD1, RBBP6, MLEC, BOP1, KRT19, IDE, ITPR3, WDR1, CD2AP, DYTN, PSMD14, AHCYL1, RANBP1, H2AC7, GNB4, PRKAA2, PSMC2, PPP2R1A, PPP2CB, ALDOA, HSPA1A, TAOK2, H3C14, RPS3, PREP, PARP1, ATP1B1, KRT2, ITGB1, VDAC2, PSMD2, GNB1, TNPO1, KRT77, H2BC9, SAP30, CCT5, MDH1, EEF1B2, CDK17, ACTN4, RACK1, H2BC17, DNM1, BCAT1, UBB, BASP1, PI4KA, PTGFRN, UCHL3, ITCH, H3C8, FGFR2, MDH2, GFPT1, LNPEP, NFATC1, TUBB2A, AIDA, STMN1, JAKMIP1, EIF3E, EIF4H, ISG20L2, SEPTIN6, RBBP7, SLC2A3, KIF23, PRPS2, ABCB11, ZNF862, CHMP2A, CDK12, TPBGL, STUB1, RPS27A, RREB1, GNA13, CAP1, ARL8B, ADAMTS2, GET3, PSMA8, RPS2, TOLLIP, CANX, MAT2A, THY1, EHD3, RPS27, LGALS1, STAT3, ACLY, EIF5A, SPTBN1, UPF1, STX1B, HNRNPCL3, UNC5D, RICTOR, CHMP1B, CYFIP2, RPL30, RTL1, CALM1, ARHGAP35, DIS3L2, APP, LINGO1, RAB6B, UNC80, ACTC1, DSC1, ACTN2, NUDCD2, HNRNPH2, EPB41, CROCC2, EIF3CL, EEF2, HSPG2, DYNC1H1, RPL14, AHNAK, HSPA1B, CACNA1E, RPN1, IQGAP1, USP5, CHMP3, RRAGD, SAMD4A, SYT1, KRT25, CNP, SLC2A1, G6PD, NSF, RAPGEF3, ACSL4, RAB3B, CACNA2D1, RARS1, POTEJ, KRT5, EIF2B5, INSR, GAPDHS, KRT75, CD9, MYH11, EPHB1, HSPD1, UBA52, CDK5, HSP90B1, TTC38, RNPEP, HNRNPR, H2AC4, GNAL, DDX3X, RNF103-CHMP3, RPS25, AP2A1, RPS8, CSK, TARS1, CREB5, PFKL, PPP2R5E, DBH, SIPA1L1, HNRNPDL, RPL7A, SOX1, ATP2B2, H2BC26, RAN, BBS4, GRIPAP1, H3C11, NME1, GNA14, TBC1D32, CAND2, RHOC, GPR176, CD276, ATP2B1, DNAH17, PSMD6, GLIPR2, RPL19, NCSTN, DOCK2, KRT9, RAB11A, DST, INSRR, ISCU, RALA, DDAH2, ANKS1A, H4C3, KIF5B, COL7A1, EIF3M, NAP1L4, RAB3C, ATP1A1, SSBP1, FIGNL1, RAB11B, PTK7, LDHB, H2BC11, ZMYM1, RTCB, MYO1C, GDI1, TTYH3, FLII, WDR48, NAA16, ATP6V0A1, PHB1, AARS1, PRKDC, CD80, ZNF541, PTGES3, PSMD3, DARS1, NCKAP1, CHMP6, PABPC1L, H2AC20, LZTR1, YTHDC2, H2AZ2, TRAP1, H4C6, YWHAE, DDX5, ABCB6, DDX17, RPS18, ATIC, GNG5, ARF6, RPS24, PABPC4, PRPS1L1, PPID, DCTN1, SEPTIN9, CLTCL1, BSG, FKBP4, ANPEP, LOC102724737, PRKACA, H2AC6, STXBP1, SLC25A31, RPS5, CACYBP, RHOA, SLC16A3, DDAH1, TCP1, PIP4K2C, MET, PFN1, ACAT2, NME2, H2AC13, SNCB, PCNA, H2AC25, DNAJC13, ATP6V1A, XPOT, RPS20, H2AJ, ASS1, MYL6B, AP2S1, GPC6, KRT1, MYH9, KRT3, PHF23, SRM, ARPC2, M6PR, SND1, PIP4K2A, HNRNPCL4, VPS37C, PSMC3, CHMP1A, RPL15, ACTR3, CPNE1, H3C4, HPX, HSPA1L, AP2M1, RAP2A, ATP5F1A, PRPSAP2, ARFGAP3, MYO5A, CIB1, EPRS1, RAC3, BCAP31, SDCBP, SCRIB, LRRC8A, TRIP12, KRAS, CTPS1, LAP3, RSPRY1, KRT7, PRKAA1, BLVRA, CSTF3, H2BC14, NOP14, NEDD9, PPP2CA, DNAJA2, PLSCR3, STAM, GNAT1, TSHZ1, RAP1GDS1, SLC38A1, H1-3, CYB5R3, EIF4E, STX12, PPME1, MAPK3, PDIA6, STOM, CAND1, FOXF1, ARPC4-TTLL3, UBA2, SFPQ, CCT6A, DENND6A, MAP1B, SEPTIN5, H1-2, PRKCA, MYH14, SBSN, STK25, SLC25A5, SPIRE1, ETF1, ASNS, PSMA3, PACSIN2, ACTR2, LRRC15, RPS19, KRT4, PABPC1, STAG2, PPP2R2A, ENO3, COL18A1, DDX1, KRT20, RAP2B, H3C13, FERMT2, HNRNPCL2, ACTN1, DISC1, TOP2B, H4C16, H2AC15, CAPZA1, H3-4, EZR, TTN, IDH1, HSPA8, IRS4, ACTG1, CFL1, KIF3C, TPI1, HRAS, ARF1, MYO1B, GAPDH, MDN1, PSMC6, CABP1, EFTUD2, ATP2B4, YARS1, PANK4, CDK3, H3C15, PCBP1, CCT8, TUBA3C, CS, CDK2, PSMD13, LARS1, AHCYL2, PABPC3, UBE2V1, TUBA1A, ZNF217, CAPZA2, TGFBR2, CDK16, ASB15, SNX18, AKR1B10, TSPAN9, HNRNPA2B1, AP5M1, CALM3, HNRNPF, HNRNPU, DNAJC7, VPS4B, GOLGA7, EEF1D, ZFAND5, RAC2, TRAPPC3, TXNL1, PRDX5, KRT79, RAB3GAP2, STX4, COPS4, RAB10, CCDC93, ATP5F1B, PHGDH, RAB6A, HNRNPH1, JUP, SLC25A4, KDM6B, DDX39A, EPHB4, ITGAV, H4C1, GCN1, RPS27L, ANXA6, RCL1, CD81, PPP1CB, SHMT2, PSMA7, RALB, EIF2B3, TNIK, IRS2, FLOT1, TAOK3, VPS11, PPP2R1B, CNNM4, PRKAR2B, CFL2, CROCC, ASCC3, EHD1, TENM3, SFN, FBL, TFRC, FGR, SLC2A14, SYTL5, INO80B, RUVBL1, PRKX, SMC2, RAP1B, KIF1B, IQGAP2, KRT14, CAMKV, HK1, VPS26A, RAB23, SHROOM3, H2BC21, ARF3, PLEC, PFDN2, DPYSL3, RO60, SPECC1L, ACSL3, IMPDH2, RHOB, SEC22B, TUBA4A, H1-1, RPL31, IGF1R, PSMA4, EHD4, KRT16, LRRK2, PRRT3, PLXNA2, CORO1C, VAMP2, PGD, KRT15, DOCK9, VCP, HSPA6, SNX3, GNAO1, MYO6, EIF3B, ACO2, FAM174A, RRM1, ATXN2L, A2M, UBE2D3, PDCD6, CCDC9B, ITGB5, DAAM1, ABCB1, CNNM3, SEPTIN11, SLC16A1, H2BC18, FZD6, HSPA2, H2AC8, H3C2, RPL35, FNDC1, LOC102724334, MSL1, SEPTIN7, SZT2, FLNA, HSPA9, COPS5, SLC25A6, TPPP, ANKRD23, TENM4, TTC7B, VAMP8, ANAPC2, JAK1, PPP1CA, H2BC1, FGFR3, YWHAQ, CNOT1, TOP2A, PPP2R5C, COPG2, SCARB2, HSPA4, RPS4Y2, CHMP4B, RIC8B, PLXNA4, SYNCRIP, KRT12, KLHDC10, TOP1, VPS4A, MAPK8IP1, MADD, EXOC6B, LEPROTL1, MYH10, MAPK1, H2BC5, SLC9C1, HMCN1, VAMP3, CDK6, EXOC3, SLC12A2, FARP1, CD63, TLN1, LIMS1, USO1, OPA3, SYMPK, CSDE1, LPGAT1, EHD2, VARS1, COL24A1, ICAM1, SLC7A5, ITGB3, H4C8, H3-5, PAFAH1B3, DOK7, CBL, ATP1A4, ANKFY1, H2AC18, KCNT1, PSAT1, PCDH1, TUBA1B, RASA3, CLIC4, ATP1A3, SNAP23, EFR3A, ACTR1B, EIF4A2, RAB5A, PANK2, VPS35, DCD, ATP12A, CUL5, RAB13, THSD7A, POP1, RPS12, RAC1, HMGB1, IGSF3, COPA, ITGA1, COPG1, CALM2, KRT17, RPS6, STX1A, CCT2, TUBA3D, CKB, LAMP1, GPR179, RCC2, RPL10A, CCT3, RPL13, GNB2, CCT6B, LTA4H, DYNC1LI1, H3-3A, BIN2, ARF4, VDAC1, H1-5, DDX39B, KRT13, PKLR, PHB2, GNAQ, RET, SEPTIN8, FASN, PRKAB2, SRC, ITGA2, RRAGB, ATP4A, CA2, BZW1, SLC4A7, KPNB1, PRPS1, RPS15, DSP, MYO16, DSTN, H4C14, FGFR4, XPO1, MACROH2A1, PRKACB, LAMA5, RPGRIP1L, PIN1, SPTBN5, H2AZ1, DRG2, IPO4, GNAZ, RPS3A, BRD4, H2AC14, SMARCC2, PPP5C, SYT5, CNN3, FSCN1, NPTN, GART, RAB1A, EIF4A3, SCRT1, FN1, EMB, RAP2C, CTNNA1, H3C7, HSPB1, PEAK1, ABCB4, ST13, ACTA2, VAT1L, MYG1, PLCD3, FLNC, DNMT3A, OBSCN, H3C10, IGSF8, TSPAN14, HNRNPD, LDHA, GGA3, RPL24, PSMC5, MYO1A, COL16A1, PRMT5, STK24, CAPZB, ROCK2, GFAP, TAGLN2, PRKAR1A, PFN2, NAPG, SLC39A6, KARS1, SLC1A4, CD40, PSMD11, KRT6A, SPTAN1, H2BC12, CDC42, TBCE, WASL, EIF5, MOV10, PA2G4, CIT, H4C13, RRAGA, DDOST, ABCF2, ACTN3, STK26, SPTB, ELAVL1, CNOT9, RAPGEF6, CLIC1, STAG3, MBLAC2, PSMD1, PFKM, UCK2, ARF5, PPIA, REL, H2AX, GJC1, COPB1, MYO18A, YBX1, ABCC1, PRDX2, PSMA5, GNAI2, MARCKSL1, PCBP2, ILF2, PYGM, SEC61B, IPO9, ITGA6, ADRM1, DIP2C, MFGE8, TUBB6, MYADM, UTRN, KIF5C, RPL4, LANCL2, ATP6V0D1, RBP1, EIF3F, H1-10, UGP2, SHMT1, PFKP, PKM, FLNB, RASA2, PRKAG1, SYCP2, STAU1, ZNF764, EPHB2, TUBB, DHX9, RAB7A, PABPC5, H4C4, PTPRA, SNX27, XPNPEP1, ELOB, HNRNPCL1, CYFIP1, CAD, TRIM28, SNX25, HNRNPM, FXR1, SFMBT1, GNG2, NARS1, SNF8, DPYSL2, VPS37B, CASK, FRMD5, PSMD7, SLC1A5, TUBA1C, H2BC3, DDX3Y, SH2B1, H2AC12, OLA1, POTEI, KATNAL2, ALDOC, EEF1G, NAP1L1, PGAM1, PPP1CC, PPFIBP2, DDN, RPL12, VAMP1, GNAS, PSMC1, ARL2, PTBP3, CNDP2, IGF2BP2, TUBB8, SBDS, RAB3D, OTUD7A, TUBAL3, H4C2, IQGAP3, FBF1, PTBP1, VDAC3, RPS13, GNAT3, PLXNB2, PTPRF, RPL36, H1-0, CD59, CHD6, PPFIA1, BRCA2, TNPO3, ACTB, ACP1, PTP4A2, GLG1, UBC, ACOT7, ANXA7, STXBP3, EPHB3, CTNNB1, MTOR, EIF3A, HSP90AB1, HLA-B, EIF3D, GNA11, DNAJA1, KIF26A, RPS4Y1, HSPA12A, SNRPD3, HNRNPC, NTRK2, H3C12
Column: Table1.XLSX-Foglio1-Unnamed_2
Caption: EVs. Here, we extracted molecules identified in EVs by focusing on the SNC (Table **S1**)  Click here for additional data file

Paper: PMC5583211
